Paper: PMC8205494
Source: Rummagene, which extracts columns of genes from supplementary tables. Genes are given as human symbols even where the study used another organism, and not in the table's order.

Column: elife-66797-supp1.xlsx-1f-Supplementary_File_1f_Evolutionary_models_estimated_using_bModelTest_in_BEAST_and_used_for_BEAST_and_BEAST_Analyses
Caption: conducted in-solution probe-hybridisation for segments of 25 single-copy genes from 61 eulipotyphlan DNA libraries (**Supplementary file 1a**)  Supplementary information for myoglobin primary structure reveals multiple convergent transitions to semi-aquatic life in the world's smallest mammalian divers.(a) Sample information of specimens used in this study. (b) Hybridisation capture results of tree-of-life gene segments from 61 eulipotyphlan DNA libraries. Numbers in each column represent total base pairs captured; NA: no data. (C) Result of likelihood-based Shimodaira–Hasegawa test to compare the best scoring RAxML concatenated gene tree and alternative evolutionary hypotheses. (d) Myoglobin amino acid alignment used for modeling myoglobin net surface charge (ZMb) and ancestral sequence reconstructions. Myoglobin helices A to H are highlighted in yellow, with amino acid positions and helical notations indicated above and below the graphic, respectively. Internal amino acid residue positions are shaded in light grey, while deleted residues are indicated by a dash mark. Strongly anionic residues (D [Asp] and E [Glu]) are shaded in red, with strongly (K [Lys] and R [Arg]) and weakly (H [His]) cationic residues shaded in dark and light green, respectively. (e) Charge increasing (blue font) and decreasing (red font) residue substitutions reconstructed for semi-aquatic eulipotyphlan branches. (f) Evolutionary models estimated using bModelTest in BEAST, and used for BEAST and *BEAST analyses. (g) RAxML best scoring gene trees used for ASTRAL-III coalescent analysis before and after collapsing 0% Shimodaira–Hasegawa (SH) scores in Newick format. (h) Calibrations used for estimating divergence times in the BEAST analyses. (i) The best scoring concatenation species trees estimated using BEAST and RAxML, and the best species coalescence trees estimated using ASTRAL-III and *BEAST, in Newick format. (j) Primers used to amplify and sequence the protein coding exons of myoglobin
Genes (15): BCHE, RAG1, CNR1, BRCA2, APP, CREM, RAG2, FBN1, TTN, BDNF, ADORA3, ADRB2, ENAM, DMP1, BRCA1
